Paper: PMC10752855
Gene lists read by software from the paper's tables and supplementary files (Rummagene). Names were converted to human gene symbols, whatever the organism studied; row order is not kept.

Column: 10162_2023_920_MOESM1_ESM.xlsx-S1-Unnamed_2; 10162_2023_920_MOESM1_ESM.xlsx-S2-Unnamed_2; 10162_2023_920_MOESM1_ESM.xlsx-S3-Unnamed_2; 10162_2023_920_MOESM1_ESM.xlsx-S4-Unnamed_2; 10162_2023_920_MOESM1_ESM.xlsx-S5-Unnamed_2; and 7 more
Caption: all proteins that were analysed in the STOP cohort are available in Supplemental Data **S1**  Supplementary file1 (XLSX 165 KB)
Genes (59): ADA, AXIN1, CCL11, CCL13, CCL19, CCL2, CCL20, CCL23, CCL25, CCL28, CCL3, CCL4, CCL8, CD244, CD274, CD40, CD5, CD6, CD8A, CDCP1, CSF1, CST5, CX3CL1, CXCL1, CXCL10, CXCL11, CXCL5, CXCL6, CXCL8, CXCL9, DNER, FGF19, GDNF, HGF, IFNG, IL10, IL10RB, IL12B, IL18, IL6, IL7, KITLG, LIFR, LTA, MMP10, NTF3, OSM, S100A12, SIRT2, STAMBP, TGFA, TNF, TNFRSF11B, TNFRSF9, TNFSF10, TNFSF11, TNFSF12, TNFSF14, VEGFA

Column: 10162_2023_920_MOESM1_ESM.xlsx-S13-Table_S13_Associations_between_tinnitus_and_inflammatory_protein_levels_in_TwinsUK_all_sexes; 10162_2023_920_MOESM1_ESM.xlsx-S14-Table_S14_Associations_between_tinnitus_and_inflammatory_protein_levels_in_discordant_twins_in_TwinsUK_all_sexes
Caption: all proteins that were analysed in the STOP cohort are available in Supplemental Data **S1**  Supplementary file1 (XLSX 165 KB)
Genes (47): ADA, AXIN1, CCL11, CCL19, CCL20, CCL23, CCL25, CCL28, CCL3, CCL4, CD244, CD40, CD5, CD6, CD8A, CDCP1, CST5, CX3CL1, CXCL1, CXCL10, CXCL11, CXCL5, CXCL6, CXCL8, CXCL9, DNER, GDNF, HGF, IL10, IL18, IL6, IL7, KITLG, LTA, OSM, SIRT2, SLAMF1, STAMBP, SULT1A1, TNF, TNFRSF11B, TNFRSF9, TNFSF10, TNFSF11, TNFSF12, TNFSF14, VEGFA

Column: 10162_2023_920_MOESM1_ESM.xlsx-S15-Table_S15_Meta-analysis_between_STOP_and_TwinsUK_all_sexes; 10162_2023_920_MOESM1_ESM.xlsx-S16-Table_S16_Meta-analysis_between_STOP_and_TwinsUK_discordant_twins_all_sexes; 10162_2023_920_MOESM1_ESM.xlsx-S17-Table_S17_-_Meta-analysis_between_STOP_and_TwinsUK_females_only; 10162_2023_920_MOESM1_ESM.xlsx-S18-Table_S18_-_Meta-analysis_between_STOP_and_TwinsUK_discordant_twins_females_only
Caption: all proteins that were analysed in the STOP cohort are available in Supplemental Data **S1**  Supplementary file1 (XLSX 165 KB)
Genes (45): ADA, AXIN1, CCL11, CCL19, CCL20, CCL23, CCL25, CCL28, CCL3, CCL4, CD244, CD40, CD5, CD6, CD8A, CDCP1, CST5, CX3CL1, CXCL1, CXCL10, CXCL11, CXCL5, CXCL6, CXCL8, CXCL9, DNER, GDNF, HGF, IL10, IL18, IL6, IL7, KITLG, LTA, OSM, SIRT2, STAMBP, TNF, TNFRSF11B, TNFRSF9, TNFSF10, TNFSF11, TNFSF12, TNFSF14, VEGFA

Column: 10162_2023_920_MOESM2_ESM.docx-5-OlinkID_1
Caption: Between June 20**1**  Supplementary file2 (DOCX 4145 KB)
Genes (18): ARTN, CCL7, IL10RA, IL13, IL17A, IL17C, IL2, IL20RA, IL2RB, IL33, IL4, IL5, LIF, NGF, NRTN, SLAMF1, SULT1A1, TSLP

Column: 10162_2023_920_MOESM2_ESM.docx-6-Protein
Caption: Between June 20**1**  Supplementary file2 (DOCX 4145 KB)
Genes (35): ADA, AXIN1, CCL11, CCL13, CCL2, CCL25, CCL28, CCL3, CCL4, CCL8, CD244, CD40, CD5, CD8A, CDCP1, CST5, CXCL1, CXCL10, CXCL11, CXCL5, CXCL8, CXCL9, FGF19, HGF, IL18, IL6, LTA, MMP10, NTF3, OSM, SIRT2, TNFRSF11B, TNFSF10, TNFSF11, VEGFA

Column: 10162_2023_920_MOESM2_ESM.docx-10-Protein
Caption: Between June 20**1**  Supplementary file2 (DOCX 4145 KB)
Genes (17): ADA, AXIN1, CCL11, CD244, CD40, CD5, CD6, CXCL1, CXCL5, CXCL6, CXCL9, IL7, SIRT2, STAMBP, TNFSF12, TNFSF14, VEGFA

Column: 10162_2023_Article_920.nxml--Protein
Caption: net regularization, we developed a predictive model for tinnitus based on inflammatory markers (Table **9**)  Predictive model for tinnitus(Intercept)GDNFIL-7CXCL9CXCL1TGF-alphaMCP-4MMP-1FGF-21PD-L1CXCL5IL-12BMMP-10EN-RAGENT-3TWEAK
Genes (10): CCL11, CCL13, CCL2, CCL25, CCL8, CX3CL1, CXCL1, GDNF, KITLG, TNFSF12

Column: 10162_2023_Article_920.nxml--Parameter
Genes (13): CCL13, CD274, CXCL1, CXCL5, CXCL9, GDNF, IL12B, IL7, MMP10, NTF3, S100A12, TGFA, TNFSF12
